Paper: PMC8242356
Gene lists read by software from the paper's tables and supplementary files (Rummagene). Names were converted to human gene symbols, whatever the organism studied; row order is not kept.

Column: fgene-12-664946.nxml--Gene
Caption: DNA of 200 mother-child-pairs was genotyped for 20 single-nucleotide polymorphisms (SNPs) (**Table 2**)  Nomenclature of examined polymorphisms and variant allele frequencies in 200 mother-child pairsMT1aMT4HFEVDRALADGSTP1GCLCGCLMABCB1ABCB11ABCC1ABCC2ABCG2UGT2B15
Genes (13): ABCB1, ABCB11, ABCC1, ABCC2, ABCG2, ALAD, GCLC, GCLM, GSTP1, HFE, MT4, UGT2B15, VDR

Column: fgene-12-664946.nxml--Gene_polymorphism
Genes (6): ABCC1, ABCG2, ALAD, GSTP1, GSTT1, UGT2B15
